Paper: PMC10863129
Gene lists read by software from the paper's tables and supplementary files (Rummagene). Names were converted to human gene symbols, whatever the organism studied; row order is not kept.

Column: 12872_2024_Article_3765.nxml-Table_3-Unnamed_0; 12872_2024_Article_3765.nxml-Table_4-Unnamed_0; 12872_2024_Article_3765.nxml-Table_5-Unnamed_0
Genes (10): ADA, AXL, CCL2, CCL20, CD40, CXCL1, CXCL6, IL6, TNFRSF11B, TNFSF12
